Paper: PMC4632646
Gene lists read by software from the paper's tables and supplementary files (Rummagene). Names were converted to human gene symbols, whatever the organism studied; row order is not kept.

Column: ncomms9784-s2.xlsx-Upregulated_in_SDHx-Supp_Table_1a-_Transcriptome_data_metabolism-related_genes_upregulated_in_SDH-mutated_PCC_PGL
Caption: Supplementary Data 1Supplementary Table 1
Genes (40): GOT1, FOXRED2, KCNG3, GYG2, ABCC5, SLC35F4, XYLT1, SLC2A12, KCNJ9, NOX4, ASNS, ARG2, PYCR1, ELOVL7, GAD1, B3GLCT, RRAGD, LDHA, TK1, PHGDH, KCNB1, NT5E, HCN3, TYMS, ELOVL2, SLC6A15, LARGE1, KCNK1, CPS1, SHMT2, MTHFD2, GABRB1, DHRS13, CHRNA5, CA11, SLC7A11, KCNT2, XYLT2, SLC35F2, CBS

Column: ncomms9784-s2.xlsx-Downregulated_in_SDHx-Supp_Table_1b-_Transcriptome_data_metabolism-related_genes_downregulated_in_SDH-mutated_PCC_PGL
Caption: Supplementary Data 1Supplementary Table 1
Genes (160): HYI, AKR1C3, OAS1, ATP1A1, PIGK, CHRNB4, OXCT1, KCTD1, CLCC1, SLC44A3, CACNA1B, CROT, KCNMB2, SULT1A2, EPHX2, GALC, HS6ST3, DDAH1, ST8SIA3, LNPEP, DDHD1, PTGS1, PON3, AK7, ST6GALNAC5, ACYP2, CYP20A1, SLC2A11, SVOP, GRIA2, COLGALT2, PIK3R1, G6PD, PAH, COQ3, GFOD1, GLRX, ABCD2, ISYNA1, ABCC4, MTHFD2L, CYP4V2, TKFC, SLC22A4, CBR4, CTBS, HCN1, ALDH4A1, AMPD3, STARD13, SLC31A2, PLCH2, GDPD5, LPIN1, B3GAT1, ADCY2, SCN3A, AKR1C2, RYR1, CMBL, SLC25A6, RBKS, B3GALT4, SLC6A8, PTER, STS, CHST11, GSTM3, OAS3, DHCR24, CKB, ALDH6A1, GSTP1, PISD, ALG14, CACNA2D3, CRYZ, MAN1C1, ADI1, KCNH5, ABHD2, FUCA2, UCP2, ALDH5A1, ST6GALNAC4, THNSL1, B4GALT6, GABRG2, SLC25A14, INPP5F, THTPA, IDS, PLCXD3, NAAA, NAALAD2, CYB5B, CHST15, ADA2, MGAT4A, SLC6A2, BTD, NME5, SLC8A1, ACAA1, GALNT6, FPGT, ST3GAL5, ETNK1, DPYSL3, ARSD, INPP1, STAR, KCNK12, SLCO3A1, ADSS1, GPX3, AKR1B1, MAN1A1, ENOSF1, MAN1A2, MAOB, KCNJ5, SDHB, ECHDC2, PDE8B, PNMT, MGAT4C, NMRAL1, MDH1B, DPM3, AKR1C1, GLS, SLC37A1, NALCN, SLC40A1, SLC44A1, KCNJ12, DHRS12, SULT1A1, GALNT14, GSTO2, SLC2A10, ALDH3A2, MAN2B2, DPYS, AGA, SLC4A8, GALNT12, CYB561, SLC35B3, PLCL1, ACOT7, KCNB2, QTMAN, MMAB, ARSG, QDPR, PCBD1, IVD, KCNC4

Column: ncomms9784-s2.xlsx-Mouse_Data-Unnamed_0
Caption: Supplementary Data 1Supplementary Table 1
Genes (200): AKR1C3, KCNJ9, KCNB1, COLGALT2, SLC22A4, MAN1A1, ACYP2, NOX4, NT5E, SLC44A1, ABCC4, ALDH5A1, ALDH4A1, GFOD1, ELOVL7, SLC35F2, HCN1, G6PD, PAH, KCNG3, CBS, DPM3, NME5, COQ3, NAAA, CROT, ACOT7, KCNT2, CYB561, ALG14, GSTO2, DPYS, ISYNA1, NAALAD2, SLC44A3, SLC40A1, ALDH3A2, PTGS1, TKFC, XYLT2, SLC25A14, PTER, DHRS12, BTD, QTMAN, INPP1, PON3, FPGT, CBR4, AGA, MAN2B2, RBKS, ST6GALNAC4, ADI1, PDE8B, B3GALT4, MAN1A2, SDHB, SLC6A8, PIK3R1, SLC7A11, ABHD2, STARD13, MMAB, ELOVL2, PISD, MGAT4C, IDS, GPX3, TK1, MTHFD2, ST8SIA3, GOT1, PLCXD3, CA11, GSTM3, MAOB, ST6GALNAC5, GALNT12, HYI, INPP5F, ACAA1, LARGE1, CHRNB4, SLCO3A1, OXCT1, SLC2A11, SLC31A2, SULT1A1, GALNT6, DHCR24, DDHD1, B4GALT6, SLC2A10, NALCN, PCBD1, CLCC1, KCNJ12, XYLT1, KCNB2, SHMT2, OAS3, LNPEP, LPIN1, CKB, AKR1B1, ATP1A1, SLC25A6, CTBS, ARSG, ECHDC2, SVOP, GAD1, CPS1, SLC37A1, ADCY2, GLRX, ALDH6A1, MAN1C1, CRYZ, PLCH2, ABCD2, ETNK1, THTPA, CACNA1B, ADSS1, DHRS13, ST3GAL5, RYR1, DDAH1, KCNC4, IVD, KCNMB2, GABRB1, CMBL, OAS1, SULT1A2, SLC2A12, ARSD, AK7, KCNK12, CHRNA5, GRIA2, QDPR, MGAT4A, MTHFD2L, B3GAT1, KCNK1, TYMS, CHST11, AMPD3, GDPD5, DPYSL3, HS6ST3, ADA2, GALC, ASNS, CHST15, GABRG2, LDHA, GSTP1, KCTD1, EPHX2, FOXRED2, HCN3, ENOSF1, AKR1C1, FUCA2, PLCL1, NMRAL1, B3GLCT, KCNJ5, SLC35B3, GALNT14, CACNA2D3, CYB5B, SLC35F4, SLC4A8, ARG2, ABCC5, THNSL1, PIGK, PNMT, SCN3A, UCP2, SLC6A2, SLC6A15, PYCR1, RRAGD, GLS, SLC8A1, AKR1C2, STS, CYP20A1, GYG2, MDH1B, STAR, CYP4V2, PHGDH, KCNH5
